Paper: PMC13629015
Source: Rummagene, which extracts columns of genes from supplementary tables. Genes are given as human symbols even where the study used another organism, and not in the table's order.

Column: ao6c03636_si_002.pdf-5-Unnamed_3
Genes (7): CA2 MME HDAC9 SLC22A6 EPHX2 ACMSD HDAC6
